Paper: PMC10905593
Gene lists read by software from the paper's tables and supplementary files (Rummagene). Names were converted to human gene symbols, whatever the organism studied; row order is not kept.

Column: ao3c08314_si_001.pdf-72-Unnamed_0
Genes (8): C5 C12orf57 C7 C2 C6 C4A C3 C9
